Paper: PMC11126684
Gene lists read by software from the paper's tables and supplementary files (Rummagene). Names were converted to human gene symbols, whatever the organism studied; row order is not kept.

Column: 41598_2024_62112_MOESM1_ESM.docx-0-Gene_symbol
Genes (10): CPLX1 CPLX2 DNM1 GAPDH RIMS1 SLC17A6 SNAP25 STX1B STXBP1 UNC13C
